Paper: PMC8748284
Gene lists read by software from the paper's tables and supplementary files (Rummagene). Names were converted to human gene symbols, whatever the organism studied; row order is not kept.

Column: v1.xml-Table_2-Gene
Genes (90): BAP1 HOXB13 PRKAR1A GATA2 SMARCA4 PDGFRA GREM1 DIS3L2 NF2 RPS20 MAX SDHD APC WRN MSH3 CASR FH FANCC POLE CDKN1B RUNX1 ALK PALB2 GALNT12 NTHL1 VHL CDC73 KIT CDH1 RET BRIP1 TSC1 ANKRD26 MET RNF43 SDHC TERT CDKN1C BRCA1 MRE11 DDX41 AIP SDHB MSH6 BLM RECQL CDK4 RAD51C NF1 RAD51D SRP72 SDHA DICER1 TSC2 RAD50 WT1 CHEK2 CTNNA1 MSH2 ETV6 STK11 TP53 EPCAM PTCH1 MEN1 SUFU NBN MLH1 GPC3 CEBPA TMEM127 MITF EGFR CDKN2A ATM AXIN2 BMPR1A RECQL4 HRAS PMS2 BRCA2 MUTYH SDHAF2 SMARCB1 BARD1 SMAD4 RB1 PTEN FLCN SMARCE1
